Source: Rummagene, which extracts columns of genes from supplementary tables. Genes are given as human symbols even where the study used another organism, and not in the table's order.

Genes (162): F2R, GYPC, ADORA2B, C1orf210, PRKCZ, BEX5, ALX3, VSIG2, ATG4A, PEAK3, PLA2G3, KRTCAP3, ZNF708, CPLX3, RAB19, MYCBPAP, PLA2G5, IFNGR2, RNF212, MMP23B, SALL4, HSPB6, ZNF606, MPV17L, C1QTNF12, ACYP2, UBA1, MT1E, KLHL31, LBX2, NWD1, USP44, BTG4, GREM1, UPB1, HSPB2, OAS3, ZFR, NCMAP, ZNF132, VSNL1, ZPBP, TRABD, ARC, TOR4A, TPPP3, LRRC61, PSMD10, FOXL1, NPY, C11orf91, H3C11, MYF6, HSP90AA1, ECHDC3, CRACDL, MRPS21, UQCRC1, SNX9, ZNF300, NUPR1, CNKSR1, LAMC2, PADI2, TBC1D16, CSRNP1, ACTC1, RAET1L, PITX1, AEBP1, INTS6L, LRRC15, DPYSL5, EVA1C, NGRN, BHMT2, CRABP2, MMP15, SLC15A3, CALHM2, CMYA5, CD74, FXYD1, LY75, TINAGL1, CBLC, PEAR1, PIM2, PROB1, PALB2, GORAB, MT1H, TMEM220, C10orf53, CMKLR1, KIT, ESYT3, TMEM176A, YBX2, PLEKHA2, CYP26C1, FKBP11, PTPDC1, ADGRA2, SLC51A, RPH3AL, MX1, PLEKHN1, POU2AF3, TMEM82, PCDHA2, EGFL6, INPP5E, PCSK9, ZBTB7C, MID2, SDSL, C10orf71, RASIP1, RFX8, ZNF506, RNF112, GALNT15, SLFN12L, GPR75, NT5DC2, APCDD1, EVC2, CWH43, AK1, CIB1, EMILIN3, NRN1L, LRRC25, TBX15, TSPOAP1, GPR75-ASB3, DCTN5, KRT7, LYPD1, VSX2, SETDB1, TMEM88, WFIKKN1, NFAM1, CDH3, CRIPTO, TCEA3, PYROXD2, COL24A1, WT1, MED7, CRYAB, CDC50B, COL1A2, OVOL1, LY75-CD302, RBFOX1, HIC1, CBLN4, GPER1, LCN9
Column: pone.0091416.s011.xls-Sheet1-GeneName
Caption: methylation in a subset of genes is dynamically regulated during RPE differentiation (Figure 2A, **File S1**)  The gene names and the methylation values for the different samples underlying Figure 2A . (XLS)  Click here for additional data file

Paper: PMC3956675
